Source: Rummagene, which extracts columns of genes from supplementary tables. Genes are given as human symbols even where the study used another organism, and not in the table's order.

Genes (99): ACIN1 AGO2 AHRR AKAP8 AKAP8L ANKRD11 APBB3 ARMC8 ASIC3 ATF5 ATL2 ATXN2 BAZ2A BRD2 CAPN12 CCNI CFL1 CHRAC1 CISD3 CMIP CRK CSE1L CSNK1E CUX1 CYTH1 CYTH2 DDX17 DEK DNAJC5 DRG1 E2F3 EEF1D EHBP1 ELOB ELOVL6 EXT1 FKBP11 FUS GPC6 HNRNPAB HNRNPL IP6K2 ITGAE JADE1 KMT2B LARP1 LHFPL4 LRRC45 LUC7L MAML1 MATR3 MCM3 MDN1 MEIS2 MOGS MPRIP NCBP2 NUMBL P4HB PABPC1L PCBP2 PDLIM2 PIGO POM121C PPP1R12C PRKAG1 PRRC1 PRRT2 PSAT1 RBM4 RPS13 RPS15A SCD SETD2 SLC25A37 SLC3A2 SNRNP70 SNX33 SRSF3 STAG2 STAU1 TFRC TIMP3 TMEM181 TMEM184B TOM1 TONSL TRIO UBE2E3 UBE2K USP11 USP31 UVSSA XKR6 XPO1 XPOT XRCC3 ZFHX3 ZSWIM6
Column: NIHMS1833565-supplement-3.xlsx-S2-7_m6ACLIP_targets-Unnamed_1
Caption: in HEK293T cells that are present in two biological replicates (Figures 2A-2C and S2B; **Table S2**)

Genes (310): ABCA1 ABCA2 ABCB1 ACSL1 ACVR1B ADCY1 ADCY7 ADORA1 AFMID AGBL3 AHDC1 ALDOC ALS2 ANKRD13B ANKRD50 ANTXR1 APPBP2 ARHGAP28 ARMCX3 ARPP21 ATP13A1 ATP13A2 ATP1B1 ATP5F1A ATP5MJ BNC2 C1orf167 CABP7 CALD1 CCDC14 CCDC167 CD276 CDKN1B CFAP54 CGN CGREF1 CHGA CKB CLIP1 CMPK2 CNGA1 CNNM1 CNTLN COQ8A CPLX1 CPVL CRACDL CTSO CTTNBP2NL CYC1 DAAM1 DCBLD2 DEAF1 DHTKD1 DIPK1A DLL3 DMTN DNASE1 DNM1 DPYSL3 DUS1L DUSP10 DUSP4 E2F5 EBF1 ECHDC3 EDNRA EEF1A2 EEIG2 EFCAB6 EGFLAM EIF2AK3 EIF3F ELOB ETS2 EXOC6B FAM13B FAM240C FBL FBN1 FBXL13 FERMT2 FEZ1 FGD6 FOXC1 FOXO3 GADD45GIP1 GALNT6 GARIN1A GARRE1 GFRA2 GLIS1 GNAO1 GPC3 GPR161 GRK6 GSE1 HIP1R HK1 HLX HMGN3 HPCAL4 HSF1 HSPA12A HTR2B HUNK ID2 IER5 IER5L IFT54 IGFBP3 IGFBPL1 IRF2BP2 ISG20 ITSN1 JDP2 JMJD4 JUN KAT6B KCNH1 KCNIP4 KCNMB2 KIAA1755 KIDINS220 KIF16B KIF26A KIZ KLF15 KLHDC3 KLHL17 LIMCH1 LINC02798 LPAR6 LPIN1 LRRN2 LRRTM1 LYN MAB21L2 MANSC1 MAP3K13 MAP4K3 MBLAC2 MECR METTL24 MGLL MINK1 MYLIP NBEAL2 NDUFAF8 NDUFB10 NDUFB11 NDUFB9 NDUFS2 NDUFS7 NEDD9 NEK11 NFIA NIPAL1 NIPSNAP3B NKIRAS1 NNT NPDC1 NPRL2 NR2F1 NREP NSG1 NT5C2 NTHL1 NUB1 NUBP2 OGDHL OSBPL3 PAPLN PC PCDH7 PDE8B PDLIM7 PDZD2 PEX5 PFDN5 PIK3AP1 PKD1L1 PKD2L2 PLCB1 PLCB3 PLP2 PLPP4 PMVK PODXL2 POLR3G POLRMT PPP2R1A PRSS12 PTGER2 PTN PTPRM PTTG1 PWWP2B RAB8B RAD23A RANBP17 RARB RASAL2 RASGRF2 RASSF8 RBM20 RCOR2 RGS20 RGS3 RORA RPL11 RPL15 RPL22 RPL28 RPL35 RPL37 RPL37A RPL38 RPL41 RPL6 RPL8 RPS15 RPS16 RPS23 RPS24 RPS25 RPS26 RPS28 RPS5 RSAD1 RSAD2 RTL5 SAMD9 SCARA3 SCN2A SCUBE3 SEL1L3 SERINC5 SERPINB1 SFXN4 SIL1 SLC18A3 SLC22A1 SLC25A4 SLC25A5 SLC44A5 SLC6A6 SLC75A1 SMAD1 SMAD9 SMARCD2 SMG6 SMPD4 SOAT1 SOX12 SPATS2L SPRY1 SPTBN1 ST6GALNAC2 STEAP3 STK10 SUSD5 SYN2 SYNPO2 SYT2 SYT9 SYTL4 TARBP1 TDRKH TEAD1 TERF2IP TGFB2 TGM2 TLE5 TLN2 TMEM100 TMEM119 TMEM183A TMIE TMX4 TNC TPM1 TRAF7 TRIB2 TRIM67 TRIO TSC22D2 TUB UBAC1 UBE2QL1 UBE2S UNC13B UQCRC1 VANGL1 VDAC3 VEZT VOPP1 VPS13D VPS26B WNK2 WNT6 XAB2 YPEL4 ZBED5 ZBTB42 ZDHHC22 ZHX2 ZMAT1 ZNF692 ZNF827
Column: NIHMS1833565-supplement-7.xlsx-S6-1_coreg_RNAs-Table_S6-1_METTL3_RBM45-coregulated_differentially_expressed_RNAs_during_RA-induced_differentiation_of_human_neuroblastoma_cells_SH-SY5Y; NIHMS1833565-supplement-7.xlsx-S6-1_coreg_RNAs-Unnamed_1
Caption: expression response to RA treatment in METTL3-depleted cells and Cas9 control cells (Figure S7G; **Table S6**)

Genes (95): ACVR1B ADCY1 AHDC1 ANKRD13B ARPP21 ATP13A1 ATP13A2 CABP7 CCDC14 CCDC167 CD276 CHGA CKB CNNM1 CNTLN COQ8A CPLX1 DAAM1 DCBLD2 DHTKD1 DNASE1 DUS1L EFCAB6 ELOB EXOC6B FERMT2 FOXC1 FOXO3 GPC3 GRK6 GSE1 HIP1R HLX HSF1 HSPA12A IFT54 IRF2BP2 ITSN1 KLHL17 MAB21L2 MECR MINK1 NDUFAF8 NDUFS7 NEK11 NFIA NPDC1 NR2F1 NUB1 OGDHL OSBPL3 PCDH7 PDLIM7 PLCB3 PODXL2 POLRMT PPP2R1A PWWP2B RAB8B RAD23A RANBP17 RBM20 RORA RPL11 RPL15 RPL22 RPL35 RPL37A RPL38 RPS15 RPS16 RPS23 SCUBE3 SIL1 SLC44A5 SLC6A6 SLC75A1 SMARCD2 SMG6 SMPD4 SOX12 SPRY1 SUSD5 TARBP1 TEAD1 TRAF7 TRIO TUB UBAC1 UNC13B VEZT VOPP1 WNK2 ZHX2 ZNF692
Column: NIHMS1833565-supplement-7.xlsx-S6-2_coreg_CLIPmeth-Unnamed_1
Caption: expression response to RA treatment in METTL3-depleted cells and Cas9 control cells (Figure S7G; **Table S6**)

Genes (438): AATF ABCD2 ABCD3 ABCF2 ACACA ACLY ACOX1 ACTB ACTC1 ACTN1 ACTN4 ADH1A AEBP2 AEN AFAP1 AGO1 AGO2 AIMP1 AIMP2 AKAP8 ALDOA ALYREF ANXA1 ANXA2 APEX2 APTX AQR ARCN1 ARF4 ATP6AP2 ATP6V0A1 ATP6V1D ATXN10 BAG3 BAG6 BASP1 BIRC6 CAND1 CAND2 CAP1 CAPZB CARF CAV1 CAVIN1 CCAR2 CCDC88A CCT6A CD109 CDAN1 CDC5L CDC73 CDK1 CDK17 CELF2 CENPE CEP57 CGNL1 CIP2A CIRBP CKAP4 CKAP5 CLIP2 CLP1 CNOT1 COIL COPA COPB1 COPB2 COPG1 CRTC3 CSDE1 CSE1L CTC1 CUL4A CUL7 CWF19L1 DAPK3 DCAF7 DCTN1 DCTN2 DDB1 DDOST DDX1 DDX17 DDX20 DDX3X DDX41 DDX5 DDX6 DENND2B DHX15 DHX29 DHX30 DHX36 DHX58 DHX9 DIS3 DKC1 DOCK7 DRG1 DSCC1 DUS3L EBF1 ECPAS ECT2 EDC4 EEF1A1 EEF1D EEF1G EEF2 EIF3A EIF3B EIF3C EIF3D EIF3E EIF3F EIF3G EIF3H EIF3I EIF3L EIF3M ELAVL1 ELP1 ELP3 ENDOV ENKD1 ENY2 EP300 EPPK1 ERF ERI1 ERI3 FADS2 FAS FBXW8 FHL1 FHL2 FHL3 FKBP5 FLII FLNA FLNB FLNC FMNL3 FMR1 FN1 FOXK1 FRG1 FSCN1 FUS FXR1 FXR2 G3BP1 G3BP2 GAN GCN1 GIGYF1 GIGYF2 GLIPR2 GNAI2 GRSF1 GRWD1 GTF2B GTSE1 HADHA HADHB HCFC1 HELLS HELZ HK1 HLTF HMMR HNRNPC HNRNPD HNRNPF HNRNPK HNRNPL HNRNPM HNRNPU HOOK3 HSPA5 IDE ILF2 ILF3 IPO11 IPO4 IPO5 IPO7 IPO9 IQCB1 IRS1 ITPR3 JCAD JUNB KANK2 KIF1B KIF23 KIF5B KLC3 KNTC1 KPNB1 KTN1 LARP1 LARP4 LARP7 LAS1L LDHA LIMA1 LMNA LSM2 LSM4 LTN1 LUZP1 LZTS2 LZTS3 MAP4 MARK2 MARK3 MATR3 MCCC1 MCCC2 MCM10 MCM3 MCM5 MCRS1 MELK MOGS MON2 MOV10 MPRIP MRTO4 MSI2 MTCL2 MVP MYADM MYEF2 MYH10 MYH9 MYL6 MYO10 MYO1C MYO5A MYO7A NCBP1 NCOR2 NEIL1 NEXN NFIB NFIC NFIX NME2 NOB1 NOC4L NONO NOP58 NPM1 NR3C1 NSUN2 NSUN5 NUAK1 NUP93 NVL NXF1 OBSL1 OTUD4 PA2G4 PABPC1 PABPN1 PATL1 PCBP1 PCBP2 PCCA PCM1 PCNT PELP1 PGK1 PHAX PHGDH PKP1 PLEC PLRG1 PNKP POLDIP3 POLH POLR2B PPP1CA PPP1CB PPP1R12A PPP1R12B PRC1 PRDX1 PRMT1 PRPF19 PRPF3 PRPF31 PSMD1 PSMD2 PSMD3 PSMD7 PSME4 PTBP1 PTBP3 PTCD2 PTK2 PTPN2 PUF60 PUM1 PURA PURB PUS10 PUS7L PWP1 RAB1A RAB2A RAB7A RACK1 RAF1 RAI14 RALY RBM14 RBM19 RBM26 RBM27 RBM3 RBM39 RBM42 RBM45 RBM7 RBMS1 RBMS2 RBMS3 RC3H1 RECQL4 RFC2 RFC3 RFC4 RFC5 RGS11 RIMS2 RIN1 RNH1 RO60 RPN1 RPN2 RRBP1 RTCA RTCB SART3 SF3A1 SF3B1 SF3B3 SFPQ SGPL1 SIK3 SLBP SMC2 SMC4 SMTN SNRPA SON SOX2 SPAG1 SPECC1 SPECC1L SPEG SPTBN1 SRPK1 SRRT SRSF1 SRSF3 SRSF4 SRSF5 SRSF6 SRSF7 SRSF9 STAU1 STIP1 STRAP STT3A SURF4 SVIL SYK SYNPO TAF2 TARBP2 TBL1X TCAF1 TDG TENT2 TEX10 TFAM TFB1M TFRC TGM2 TJP2 TLN1 TMOD3 TNS2 TOE1 TP53 TPM1 TPM2 TPM3 TPM4 TPR TRA2A TRA2B TRIM28 TRIO TRIOBP TROAP TRPT1 TRUB1 TSN TSNAX TUT7 U2AF2 UBAP2 UBE3C UBR4 UBR5 UMPS UPF1 VDAC1 WDR1 WDR18 WDR26 WDR76 WWC2 XAB2 XPO1 XPO5 XRCC5 XRCC6 XRN1 XRN2 ZFR ZNFX1
Column: NIHMS1833565-supplement-2.xlsx-S1-2_RNA_pulldown_MS_mHippoE-2-Unnamed_1
Caption: mouse embryonic hippocampal neuron cell line (Gingerich et al., 2010) (Figures S1A and S1B; **Table S1**)

Genes (927): AAK1 AATF ABCD2 ABCE1 ABCF1 ABCF2 ACAA1 ACACA ACACB ACAD9 ACADM ACADS ACAT1 ACOX1 ACSF2 ACSL1 ACSL6 ACSM1 ACTC1 ACTG1 ACTN1 ACTN2 ACTN4 ADCY5 ADD1 ADD2 ADH1A ADH5 ADK AFAP1 AGAP1 AGAP2 AGAP3 AGO1 AGO2 AHCY AHI1 AIF1L AIMP1 AIMP2 AKAP5 ALDH2 ALDOA ALDOB ALYREF AMER2 AMPD2 AMPH ANK1 ANK2 ANK3 ANXA1 ANXA2 ANXA3 ANXA5 AP1B1 AP2A1 AP2A2 AP2B1 AP2M1 AP2S1 AP3B2 AP3D1 API5 APOA1 APOBEC3H APOE AQP1 AQP4 ARCN1 ARF1 ARF4 ARFGEF2 ARL5B ARL8B ARMC8 ARNT2 ARPC2 ARPC3 ARPC4 ARPC5 ASCC1 ASCC2 ASCC3 ATCAY ATE1 ATP5PD ATP5PO ATP6V0A1 ATP6V0C ATP6V1D ATP6V1F ATP9A ATXN10 ATXN2 AVEN AVIL BAG2 BAG6 BASP1 BCAS1 BCR BDH1 BHMT BIN1 BLMH BLVRB BOP1 BPNT1 BRSK1 BRSK2 BSN BZW1 C1QA C1QB C1QC C6orf58 CAAP1 CALR CAMKV CAND1 CAND2 CAP1 CAP2 CAPZB CARF CAV1 CAVIN1 CBR1 CCAR2 CCDC59 CCN6 CCNK CCSAP CCT6A CD109 CDC42 CDC5L CDIPT CDK17 CDK18 CDK5 CDKL5 CDS2 CELF2 CELF4 CENPE CENPV CHADL CHD4 CHERP CHTOP CIP2A CIRBP CIRSR CISD1 CKAP4 CKAP5 CLCN4 CLCN6 CLIP2 CNBP CNOT1 CNTN1 COA5 COMT COPA COPB1 COPB2 COPG1 CORO6 COTL1 COX5A CPEB3 CPEB4 CPNE5 CPSF1 CPSF2 CPSF3 CPSF6 CPSF7 CRYAB CSDE1 CSE1L CSRP1 CTH CUL2 CWC25 CWF19L1 CYB5A CYCS CYP21A2 DAPK1 DAPK3 DBNL DBR1 DCAF7 DCLK1 DCLK2 DCTN1 DCTN2 DCTN4 DDAH1 DDB1 DDHD1 DDX1 DDX17 DDX18 DDX20 DDX21 DDX27 DDX31 DDX3X DDX41 DDX47 DDX5 DDX50 DDX54 DDX55 DDX56 DDX6 DENND2B DGKB DGKG DGKZ DHDH DHFR DHX15 DHX29 DHX30 DHX36 DHX57 DHX58 DHX9 DKC1 DLD DLG1 DLG4 DMXL2 DNM1L DNMT1 DOCK7 DPP10 DPP6 DPYS DRG1 DSG4 DUS3L EBF1 ECPAS EEF1A1 EEF1D EEF1G EEF2 EFHD1 EFHD2 EHMT2 EIF2D EIF3A EIF3B EIF3C EIF3D EIF3E EIF3F EIF3G EIF3H EIF3I EIF3K EIF3L EIF3M ELAVL1 ELOB ELP1 ELP3 EMP2 ENPP6 ENY2 EP300 EPPK1 ERC2 ERH ERI1 ERI3 ERVMER34-1 ETFA ETFB EWSR1 FABP1 FABP2 FABP4 FARP1 FARP2 FAS FLII FLNA FLNB FLNC FLOT1 FMNL3 FMR1 FN1 FOCAD FOXJ3 FRG1 FRY FRZB FSCN1 FTCD FUBP1 FUS FXR1 FXR2 G3BP1 G3BP2 GALM GAN GAR1 GCN1 GFAP GGT7 GIGYF2 GIPC1 GIT1 GLIPR2 GLOD4 GNAI1 GNAI2 GNAO1 GNAZ GNL3 GNL3L GNMT GPM6A GPX1 GRHPR GRIK4 GRIK5 GRM3 GRSF1 GRWD1 GSK3B GSTA3 GSTK1 GSTM1 GSTO1 GSTP1 GSTZ1 GTF2I GTPBP4 GTSE1 H1-0 HABP4 HACD3 HADHA HADHB HAP1 HDAC1 HELLS HERC2 HINT1 HINT2 HMGB1 HMGCL HMMR HNRNPC HNRNPD HNRNPF HNRNPK HNRNPL HNRNPM HNRNPU HOOK3 HRG HSD17B10 HSPA5 HSPA9 HSPB8 IDE IDH3A IFRD1 IGF2R ILF2 ILF3 INF2 INMT INSRR IPO4 IPO5 IPO7 IPO9 IQCB1 ITGAM ITM2B ITM2C ITPKA ITPR1 ITSN1 ITSN2 KANK2 KHK KHSRP KIAA1217 KIF1C KIF23 KIF27 KIF2A KIF5B KIF5C KIFAP3 KIFC2 KLC1 KLC2 KLC3 KNG1 KPNB1 KRI1 KRR1 KRT34 KRT35 KRT8 KRT82 KRT84 KRT85 KYNU L1CAM LAMP1 LAMP2 LARP1 LARP4 LARP7 LASP1 LDHA LDHB LENG8 LGI1 LIMA1 LMNA LMNB1 LMTK2 LMTK3 LRBA LRP1 LSAMP LSM12 LSM2 LSM4 LSM6 LSP1 LTV1 LUC7L LUZP1 LYAR LZTS2 LZTS3 MACF1 MADD MAP1A MAP1B MAP4 MAP6 MAP7 MAP9 MAPK8IP3 MAPT MARK1 MARK2 MARK3 MAST1 MATR3 MBL2 MBNL1 MBP MCCC1 MCCC2 MCM10 MCM5 MECP2 MELK MEPCE MFSD6 MGST1 MGST3 MIF MINK1 MMS19 MOG MON2 MOV10 MPRIP MRTO4 MSI2 MSRA MT-CO2 MTA2 MTCL3 MTDH MTOR MVP MYADM MYEF2 MYH10 MYH11 MYH14 MYH9 MYL4 MYL6 MYL6B MYL9 MYO10 MYO1B MYO1C MYO1D MYO1E MYO1F MYO5A MYO5B MYO6 MYO7A MYO9A MYO9B NAT10 NBEA NCAM1 NCAN NCBP1 NCBP2 NCDN NCOA5 NEFH NEFL NEFM NEGR1 NEMF NEXN NF1 NFASC NFIB NGDN NHP2 NIT2 NKAP NKRF NME2 NOB1 NOC4L NOL10 NOL9 NONO NOP14 NOP2 NOP56 NOP58 NOP9 NPM1 NPTN NQO2 NRDE2 NSF NSMF NSUN2 NTM NUAK1 NUDT21 NUFIP2 NUMBL NUP93 NXF1 OAT OBSCN OBSL1 OMG OTC OTUD4 P4HB PA2G4 PABPC1 PABPN1 PACS1 PADI3 PAK1 PALLD PALM PALM2AKAP2 PARK7 PARP1 PATL1 PCBP1 PCBP2 PCCA PCCB PCLO PCM1 PDCD11 PDCD6 PDE1A PDE1B PDE2A PDIA3 PDIA6 PEBP1 PGAM1 PGK1 PGM1 PHAX PHB1 PHB2 PHC2 PHF24 PHF5A PHF6 PHGDH PI4KA PKP1 PLCD3 PLEC PLIN4 PLPP3 PLRG1 PNKD POLDIP3 POLH POLR2A POLR2B PPIA PPM1H PPP1CA PPP1CB PPP1R12A PPP1R12B PPP1R3A PRDX1 PRDX2 PRDX3 PRDX5 PRDX6 PRMT1 PRPF19 PRPF3 PRPF31 PRR3 PRRT2 PSD3 PSMD2 PSME1 PSME4 PSPC1 PTBP1 PTBP2 PTCD2 PTER PTK2B PTN PTPRN PUF60 PUM1 PURA PURB PURG PUS10 PWP1 PYGL PYGM PYM1 QDPR QKI RAB10 RAB14 RAB18 RAB1A RAB2A RAB3A RAB3B RAB3C RAB5A RAB6A RAB7A RAC1 RACK1 RAI14 RALA RALY RAN RAP1A RBM14 RBM17 RBM19 RBM25 RBM26 RBM27 RBM3 RBM33 RBM39 RBM4 RBM42 RBM45 RBM4B RBM7 RBMS1 RBMS2 RBMX RC3H2 REEP6 RFC1 RFC2 RGN RGS11 RIDA RIGI RIMS1 RIN1 RIOK1 RIOK2 RIOK3 RO60 ROGDI RP9 RPL14 RPN1 RPN2 RPP25 RPRD2 RPS19BP1 RRAGC RRP12 RSRC2 RTCA RTCB RTN1 RTN3 RTN4 RUFY3 RYR2 SAFB SARDH SARM1 SART3 SBF1 SCAF8 SCN2A SCN8A SCN9A SCP2 SCYL1 SF3A1 SF3B1 SF3B3 SF3B4 SF3B6 SFPQ SH2B1 SLC12A7 SLC30A3 SLC32A1 SLIRP SMC2 SMC4 SMG7 SNAP91 SND1 SNRPA SNRPD1 SNRPD2 SNRPD3 SON SORBS3 SPAG1 SPECC1 SPECC1L SPON1 SPTBN1 SRBD1 SREK1 SRP54 SRPK1 SRPK2 SRR SRRM1 SRRM2 SRSF1 SRSF2 SRSF3 SRSF4 SRSF5 SRSF6 SRSF7 STAU1 STAU2 STIM1 STK39 STRBP STRN3 STRN4 STX12 STX16 STX1A STX1B STX6 STX7 STX8 SUPT5H SV2A SV2B SVIL SVOP SYK SYMPK SYN1 SYN2 SYN3 SYNE1 SYNJ1 SYNPO SYT1 SYT11 SYT2 SYT5 TACC1 TARBP2 TCF25 TECR TENT2 TEX10 TFAM TFB1M TFRC TGM1 TGM2 THY1 TIAM1 TIMM44 TJP2 TKFC TKT TLN1 TLN2 TMCO1 TMOD1 TMOD2 TMOD3 TNPO1 TNPO2 TNPO3 TOE1 TOM1 TOP1 TOX4 TP53 TPM1 TPM2 TPM3 TPM4 TRA2A TRA2B TRIM28 TRIM3 TRIM9 TRIO TRIP4 TRMT1L TROAP TRPT1 TRUB1 TSC2 TSEN34 TSN TSNAX TSR1 TTC36 TUFM TUT7 TWF1 TXLNA U2AF1 U2AF2 U2SURP UBA1 UBE2N UBE3C UBR4 UBR5 UCK2 UPF1 UQCRB UQCRC1 UQCRC2 USO1 USP9X VAC14 VAMP1 VAMP2 VAPA VAPB VDAC1 VDAC2 VDAC3 VPS35 VPS45 VPS50 VPS52 VPS53 VTA1 VWA8 WASL WBP11 WDR1 WDR33 WDR37 WDR46 WDR47 WDR6 WDR7 WDR82 WFS1 WNK1 WNK2 XPO1 XPO5 XRN1 XRN2 XTBD1 YKT6 YLPM1 ZFP91 ZFR ZMAT4 ZNFX1 ZWINT
Column: NIHMS1833565-supplement-2.xlsx-S1-3_RNA_pulldown_MS_brain-Unnamed_1
Caption: mouse embryonic hippocampal neuron cell line (Gingerich et al., 2010) (Figures S1A and S1B; **Table S1**)

Paper: PMC9472474 (part 3 of 3)
